Paper: PMC9884978
Gene lists read by software from the paper's tables and supplementary files (Rummagene). Names were converted to human gene symbols, whatever the organism studied; row order is not kept.

Column: fonc-12-907464.nxml--ID
Caption: B . The P-value, HR, and 95% CI of each variable are shown in **Table 2**  LASSO-Cox analysisPMCHLRP2NAT1NKAIN4CD1B
Genes (5): CD1B, LRP2, NAT1, NKAIN4, PMCH
